Paper: PMC10909733
Source: Rummagene, which extracts columns of genes from supplementary tables. Genes are given as human symbols even where the study used another organism, and not in the table's order.

Column: main.nxml-Table_2-Gene
Genes (12): BRAF CBL FGFR2 FGFR3 HRAS KRAS MAP2K1 MAP2K2 PTPN11 RAF1 RET SOS1
